Paper: PMC3925732
Source: Rummagene, which extracts columns of genes from supplementary tables. Genes are given as human symbols even where the study used another organism, and not in the table's order.

Column: cc-13-32.nxml--Name
Caption: they also have their own unique features and different distribution patterns. As summarized in **Table 1**  Table 1. Distribution of PRMTsPRMT1PRMT2PRMT3PRMT4PRMT5PRMT6PRMT7PRMT8PRMT9PRMT10
Genes (9): CARM1, PRMT1, PRMT2, PRMT3, PRMT5, PRMT6, PRMT7, PRMT8, PRMT9
